Paper: PMC2866637
Gene lists read by software from the paper's tables and supplementary files (Rummagene). Names were converted to human gene symbols, whatever the organism studied; row order is not kept.

Column: v1.xml-Table_3-Outcome_variable
Genes (13): MGMT RUNX3 NEUROG1 HIC1 CACNA1G CHFR WRN APBA1 SOCS1 CRABP1 MLH1 IGF2 IGFBP3
